Paper: PMC12779223
Gene lists read by software from the paper's tables and supplementary files (Rummagene). Names were converted to human gene symbols, whatever the organism studied; row order is not kept.

Column: CGE-109-352-s001.docx-1-Gene_Name
Genes (14): ACTB ADNP AP4M1 BCL11A CAMK2B COL11A1 DHX30 KAT6A MED13L NAA10 NAA15 SHH ZIC2 ZNF699

Column: CGE-109-352-s001.docx-2-Gene_Name
Genes (17): AP4B1 ARID2 CHD7 CSNK1G1 CSNK2B DDX59 DHX30 FGFR1 LMNB2 MAGEL2 MED12 NAA10 NIPBL TCF4 TLK2 UBE3A ZNF699

Column: CGE-109-352-s001.docx-3-Gene_Name
Genes (13): AP4B1 ARID2 BCL11A DHX30 EP300 GPC3 LMNB2 NAA10 NIPBL RAI1 TCF4 UBE3A ZNF699
